Paper: PMC5601738
Gene lists read by software from the paper's tables and supplementary files (Rummagene). Names were converted to human gene symbols, whatever the organism studied; row order is not kept.

Column: oncotarget-08-59359-s002.docx-1-Gene; oncotarget-08-59359-s002.docx-2-Symbol
Caption: crystal data and refinement details of I, III, IV, LY and of 1–4, respectively. **Supplementary Tables 2**
Genes (89): BIRC5 AURKB BRCA1 CDC6 CUL1 TP53 CUL3 MCM2 RBBP8 CDC34 CDK2 BCCIP CCND1 BCL2 ATM ABL1 CHEK2 RBL1 CCNG1 GAPDH KNTC1 CDK6 ANAPC2 KPNA2 CDK5R1 SERTAD1 BRCA2 CDK5RAP1 MNAT1 CDKN2B TFDP2 CHEK1 MCM4 CDKN2A RAD9A MRE11 CCND3 ACTB RAD17 CDK8 RAD1 CCNF CDC25C TFDP1 CCNH CCND2 CDK1 CDKN1A E2F1 CCNB1 CUL2 CDC20 RB1 ATR MDM2 HPRT1 CCNB2 E2F4 AURKA CCNG2 CDKN1B HUS1 B2M CDK4 RAD51 MCM3 GADD45A MAD2L2 CASP3 CCNT1 RPLP0 CCNA2 STMN1 CDC25A GTSE1 MAD2L1 CCNC CCNE1 CDKN3 CDK7 MKI67 CDC16 SKP2 CKS1B WEE1 NBN MCM5 RBL2 CKS2

Column: oncotarget-08-59359-s002.docx-3-Gene; oncotarget-08-59359-s002.docx-4-Symbol
Caption: crystal data and refinement details of I, III, IV, LY and of 1–4, respectively. **Supplementary Tables 2**
Genes (89): CASP8 CFLAR CASP10 TNFSF10 BAK1 BIRC5 B2M BNIP2 BCL2L2 BIRC3 HPRT1 PYCARD CASP5 TRAF3 BNIP3L BAD BIK BNIP3 FAS TNFRSF21 TNF CASP14 AKT1 BCL2L11 BFAR NOL3 GAPDH MCL1 CASP6 CASP2 BAG1 CYCS IGF1R TNFRSF10A BCL2L10 IL10 CIDEA DAPK1 DFFA CASP9 LTBR TP73 TRADD GADD45A BCL10 TNFSF8 NOD1 ABL1 TNFRSF10B DIABLO BCL2L1 TNFRSF9 CRADD RPLP0 TP53 HRK BAX TP53BP2 BRAF FADD NFKB1 CD40 BAG3 RIPK2 CIDEB BID ACTB CASP4 CD70 CD40LG XIAP CASP7 APAF1 TNFRSF11B FASLG TNFRSF1B BCL2 NAIP BIRC2 CASP1 CASP3 BCL2A1 CD27 TRAF2 AIFM1 BIRC6 TNFRSF25 LTA TNFRSF1A
